Paper: PMC4100342
Source: Rummagene, which extracts columns of genes from supplementary tables. Genes are given as human symbols even where the study used another organism, and not in the table's order.

Column: BMRI2014-340701.nxml--Formulations; BMRI2014-340701.nxml--Formulation_code
Caption: size, as exhibited by F7 (41.63 μm), F8 (45.62 μm), and F9 (47.23 μm) (**Table 3**)  Compilation of various evaluation parameters for curcumin microsponge formulationsF1F2F3F4F5F6F7F8F9
Genes (7): F3 F5 F8 F2 ATP5PF F7 F9
